Paper: PMC9205514
Source: Rummagene, which extracts columns of genes from supplementary tables. Genes are given as human symbols even where the study used another organism, and not in the table's order.

Column: pcbi.1009773.s004.docx-0-Name
Caption: performance of the six scanners was evaluated using 111 high-quality Atlas-2021 target gene sets (**S3 Table**)  Detailed information of the publicly available Chip-Seq datasets (Altas-2021) with literature support.(DOCX)  Click here for additional data file
Genes (199): GATA3, LHX2, SIX2, ETV5, NRF1, STAT1, NFYA, XBP1, JUND, RREB1, CLOCK, ATF4, ASCL1, MAFG, HOXD13, RELA, RFX2, GLI2, SP1, ELF3, MYF6, SMAD3, EHF, POU2F2, HNF4G, ESR2, ID4, NKX6-1, ELF4, E2F3, E2F1, ZBTB33, FOXP1, TP63, HNF1A, POU2F1, JDP2, NR4A2, CTCFL, CREB1, FOXP3, MIXL1, MSC, CUX1, FOXK1, RFX5, PAX5, NKX3-1, NKX2-8, FOXA1, IRF9, REST, MTF1, NEUROD2, SREBF1, KLF5, SPDEF, OTX1, NFKB1, ETV1, CEBPD, YY1, HEY1, DUX4, MYBL1, SRF, RAX, HEY2, SOX9, EGR2, LEF1, NKX2-3, NR3C1, NFE2L2, CEBPB, SPI1, TCF3, MYB, FLI1, ELF1, MAFK, MEF2C, HSF2, SP2, MAFF, RUNX3, ISL2, TFAP2A, BACH2, TBX21, NFIC, MYCN, RAX2, EOMES, MEF2A, JUNB, RARA, POU5F1, IRF3, GMEB2, HOXB2, NFYB, NHLH1, MAX, RELB, HES5, ZBTB7A, REL, PPARG, NFE2, TP73, CEBPA, FOSL1, OTX2, KLF13, MEIS1, PAX7, GRHL1, MEF2B, TEAD1, TCF7L2, KLF4, SP4, GRHL2, PITX3, GABPA, IRF8, ETS1, OLIG2, PDX1, FOXF2, MYC, CDX1, EGR1, JUN, USF2, ELK3, ESRRA, TFEB, NFATC2, NR3C2, HNF4A, TBX5, HOXC11, RHOXF1, IRF4, ETV2, ETV4, PBX2, ELK1, GATA2, YY2, ELK4, HSF1, SREBF2, NR2C2, POU3F2, SHOX, USF1, NR2F1, HOXB13, TCF4, SOX10, ETV6, FOS, GATA6, TWIST1, RORC, ONECUT2, BHLHE40, FOXP2, PLAG1, HOXA13, VDR, E2F4, TBX2, MEF2D, ZNF384, NEUROD1, RUNX2, PBX3, RBPJ, ZEB1, E2F6, CDX2, HIC2, HOXD11, MXI1, HOXA5, MYBL2, MITF, SIX1, IRF2, SNAI2, SOX21, IRF5, HNF1B, TFDP1, TFAP2C
